Paper: PMC7162552 (part 1 of 4)
Gene lists read by software from the paper's tables and supplementary files (Rummagene). Names were converted to human gene symbols, whatever the organism studied; row order is not kept.

Column: pcbi.1007800.s011.txt--Factor; pcbi.1007800.s007.txt--MAGIC
Caption: Using gene lists derived from over 300 breast tumor transcriptomes (**S10 Table**)  MAGIC Summary output for TCGA(Lum_vs_Basal).The analysis statistics for the best scoring example of each Factor in the MAGIC matrix for TCGA(Lum_vs_Basal) are provided in the summary file.(TXT)  Click here for additional data file
Genes (219): ZNF507, BCLAF1, ZKSCAN1, TRIM22, CTBP1, NFXL1, MCM2, JUNB, MBD4, NR2F2, STAT3, HNF4A, TBL1XR1, IRF4, ATM, TRIM28, SUZ12, GATA3, DPF2, PCBP2, FOSL2, RXRA, ZNF217, HES1, NR3C1, ZNF8, ZBTB7A, EZH2, ESRRA, SMARCB1, GATAD2B, MCM3, E4F1, NFIB, POLR3A, ZNF687, ZBTB1, MIER1, CHD7, BACH1, TRIM24, CBX8, SIX4, MAFF, MCM5, ZBTB5, GATA4, ZNF512B, RAD51, IKZF1, SRSF7, PRDM10, LCORL, ZNF263, MAFK, TCF7L2, HDGF, SNIP1, IKZF2, ATF3, NFYB, SKIL, NEUROD1, TCF7, ZBED1, HDAC1, FOXM1, GATA2, ARNT, HSF1, ARID3A, SMARCA5, JUND, MTA1, ZFP36, PAX8, LARP7, TAL1, SMARCC1, NANOG, SRSF9, SMC3, ATF7, HNRNPL, ZNF143, ARID1B, SPI1, NFIC, POU5F1, HNRNPLL, ZNF316, ATF2, BHLHE40, FOSL1, USF1, GTF3C2, TCF3, MYC, SAP30, RNF2, NCOA2, NBN, MAX, RBM22, ESR1, NR2F6, SP1, SREBF1, PPP1R10, EP300, IRF1, TBX21, SETDB1, HDAC2, CBFA2T2, ZNF274, CTBP2, BCL3, SOX13, GATA1, CEBPB, MTA2, NFATC3, ZZZ3, USF2, RFX1, KAT2B, NFRKB, SOX6, CBX5, POLR2A, ZNF282, HNF4G, SMARCE1, ZNF184, MNT, BRCA1, MEF2C, PTBP1, FOXA2, STAT2, TOE1, AFF1, ZMYM3, CLOCK, FOS, BCL11A, NCOA3, SP2, SREBF2, SKI, NFATC1, HDAC6, NCOA1, HNF1A, ARID2, BCOR, PKNOX1, KLF16, BDP1, FOXA1, TCF12, STAT5A, ZNF24, SMARCC2, ZNF207, NFE2, ETS1, ZNF592, MBD2, ETV6, REST, MLLT1, CHD4, YBX1, RFX5, ZBTB33, ZNF830, PRDM1, SIN3A, NONO, DACH1, BATF, PHB2, COPS2, CBX2, FOXP1, DEK, CUX1, CBFA2T3, TFAP4, MEF2A, CTCF, TARDBP, RELA, SNRNP70, SRF, ATF4, MYBL2, STAT1, EHMT2, SMARCA4, HDAC3, ZC3H11A, JUN, CSDE1, KDM1A, ZNF579, NR2F1, NCOR1, FOXK2, NFE2L2, ZBTB7B, TBX3, RCOR1, SYNCRIP, RAD21, TEAD4, ZNF384

Column: pcbi.1007800.s009.txt--FOS_interactors
Caption: so that unity represents the best rank and zero the poorest. Fig 1 and S5–**S8**  FOS interactors and rank-ordered algorithm outputs for DGC(Quiet_vs_Reactive).The first column contains proteins associated with FOS extracted from the STRING database with a Combined Score>300. Subsequent columns contain ordered lists of Factors predicted to target the input list by the varous algorithms and associated libraries.(TXT)  Click here for additional data file
Genes (239): VDR, NFKBIZ, BCL11B, FOXO1, YY2, CTNNB1, TCF20, MAFG, YY1, HIF1A, MYBL1, PURA, CDK9, BHLHE40, MYOD1, STAT3, CREB3, POU5F1, KLF4, GFI1B, NFKB1, GFI1, SOX9, REL, HNF1A, RARA, FOSL2, SMARCA4, HDAC6, KLF2, CEBPD, ESR2, IRF2, BCL3, MEIS1, ETS1, POU2F1, FOXO3, GATA4, NR2F2, NR4A1, NFYA, AHR, SYNCRIP, FOXP2, KLF5, STAT5A, NFIC, KDM6B, MYC, HDAC8, GTF2B, BRCA1, MITF, JUNB, GATA2, SP3, NFAT5, FOSB, ATM, USF2, SMAD4, BMAL1, MAFK, FOXP3, DDX5, CLOCK, NFATC4, SIRT6, MAFB, HNF4A, SOX2, CSNK2A1, CEBPE, FOSL1, FOXA1, ATF4, NR5A1, NCOR1, NME2, NFE2L1, NR4A2, EGR2, ATF3, ELK1, NCOA2, SMAD2, GATA1, TWIST1, E2F2, NFE2L2, CEBPG, STAT2, MAF, NPAS4, E2F1, SMARCB1, CSDE1, ZNF322, PRDM1, USF1, NCOA1, GTF2E2, ZFP36, GATA3, XBP1, PIN1, CTCF, STAT5B, KDM2B, NFYB, GTF2F1, BACH1, HOXA7, KHSRP, CDK2, AR, DLX5, MYCN, MYBL2, MED1, RELB, MEF2D, MEF2C, NOTCH1, BCL6, E2F3, TCFL5, NFATC3, EP300, AGO2, RXRA, KLF6, KAT2B, CEBPB, CREB5, RUNX1, NR3C2, TAF1, THRA, CEBPA, NFKBIA, NR3C1, IKZF1, MECP2, ETS2, ZMYM3, NR2F1, HHEX, SNAI1, JUN, IRF9, SPI1, TCF7L2, HDAC1, FOXC1, SMAD3, NFKB2, EZH2, LEF1, ETV4, JUND, PGR, NFATC1, FOXM1, SP7, HDAC3, HSF1, PPARG, E2F6, NR4A3, ATF2, ILK, MECOM, STAT1, POLR2A, RB1, EGR3, ATF7, EGR4, TP53, SREBF1, RUNX2, DNMT1, MAZ, NFIX, AIRE, HDAC2, DACH1, MYB, MEF2A, TBP, MYOG, ZNF239, STAT6, JDP2, KLF10, SNAI2, E2F4, FOS, CREBBP, MAFF, IRF4, ESR1, RELA, BRD4, IRF3, IRF7, ZEB1, PRDM10, PML, CDK6, DDIT3, NFE2, IRF8, NFATC2, CRY1, BATF3, SIN3A, BATF, PPARA, ELK4, TAL1, SRF, PHOX2B, NCOA6, NCOA3, IRF1, NFIL3, SP1, NCOR2, ATF1, EGR1, ZNF335, TGIF1, CREB1, STAT4, GTF2I, CREM

Column: pcbi.1007800.s009.txt--MAGIC; pcbi.1007800.s013.txt--Factor
Genes (344): MGA, TARDBP, ATF4, POU2F2, COPS2, POLR2A, RBM39, KAT8, GATAD2A, THAP1, LCORL, NFRKB, HNRNPL, ZFP91, MYNN, MCM7, AGO1, SPI1, TRIP13, NR2F6, XRCC5, CHD7, ZSCAN29, TFAP4, DDX20, ETV4, MAFF, IRF2, SNRNP70, KHSRP, MLLT1, GMEB1, HDGF, HDAC1, ZNF24, POLR2G, ETV6, CHD1, FIP1L1, U2AF2, ZBTB7A, RB1, BRF2, ZC3H8, ZNF280A, KDM1A, PTBP1, CREM, MYC, CREB3L1, REST, USF2, L3MBTL2, CBX3, ZNF687, BRF1, FOXK2, TAF7, ARHGAP35, STAT1, STAT3, SAFB, KDM5B, PHF21A, SMARCE1, NFATC1, PPP1R10, SIRT6, HNRNPUL1, MTA3, SKIL, CHD2, MCM3, HNRNPLL, CBX1, MTA2, TEAD4, RBM22, JUNB, NR3C1, NR2F1, ZNF579, NFIB, CTCFL, ZBTB8A, TAF15, PAX8, MEF2C, E2F6, NCOA1, SMARCC2, SKI, NFXL1, MAX, NELFE, SETDB1, ASH2L, IRF4, RAD21, NFE2L2, SMARCA4, CBX8, SUZ12, HDAC2, CHD4, RBBP5, CBFA2T2, TRIM28, EED, NR2F2, EZH2, AFF1, CTCF, NANOG, IRF3, GTF2F1, THRAP3, RFX1, MBD4, ATF1, HDAC6, DACH1, TBX21, SUPT5H, KDM4B, RLF, SRSF4, RFX5, CEBPB, IRF5, SMAD1, ZNF830, MTA1, SAFB2, ESR1, ATM, TCF12, STAT5A, HSF1, CTBP1, ZMYM3, HMGN3, ZNF318, DEK, BCLAF1, PHB2, PRPF4, ZNF592, ZNF274, DNMT1, NCOA3, EHMT2, SRSF9, NCOA6, CREB1, ZNF316, MXI1, ELF1, E2F1, TCF7, CBX2, ZBTB33, JUND, PKNOX1, FOSL2, PCBP1, SRF, POLR3A, ELK4, ZZZ3, ZNF282, HES1, CLOCK, NFIC, SMARCA5, GATA4, SIX4, DPF2, HNF4G, BCOR, RBM15, NFE2, CTBP2, EP400, ZC3H11A, EGR1, SMC3, HNF4A, MBD2, KLF16, NONO, DEAF1, WRNIP1, E2F7, PCBP2, UBTF, KAT2B, FUS, BDP1, CUX1, ATF7, RNF2, HLTF, RELB, CCAR2, MAFK, BRD9, TCF3, PAX5, GATA3, BACH1, KLF5, MEF2A, ZKSCAN1, MYBL2, BCL3, ESRRA, NR0B1, POLR2B, USF1, ZNF263, TAF1, SRSF1, GATA2, ELK1, NBN, ZNF143, RUNX1, ZNF207, MNT, HNF1A, CCNT2, ARID2, SP1, TRIM25, CBFA2T3, RBFOX2, FOXM1, NFATC3, TAL1, ZNF217, GTF2B, ATF2, ARID1B, TOE1, NEUROD1, NCOA2, EP300, FOXA1, IRF1, PRDM10, MIER1, NCOR1, BCL11A, FOS, FOSL1, HDAC3, TBX3, MCM5, JUN, BRD4, NFYA, CDC5L, GTF3C2, CSDE1, CEBPZ, IKZF1, POLR3G, ZHX2, NRF1, NCOA4, MITF, SMARCC1, TCF7L2, TRIM24, YBX1, GATA1, TBP, PYGO2, EMSY, POU5F1, SUPT20H, SMARCB1, NFYB, ZBTB5, ZNF384, YY1, RBM25, SREBF1, MAZ, XRCC3, MEIS2, THRA, PBX3, SRSF3, ATF3, BHLHE40, HNRNPK, SRSF7, BRCA1, TBL1XR1, LEF1, LARP7, CBFB, SIN3A, SP2, CHAMP1, ZNF184, ZNF639, HMBOX1, PRDM1, ZFP36, EBF1, IKZF2, SOX6, RXRA, RAD51, ZBED1, PML, ILF3, SOX13, RUNX3, ETS1, TRIM22, EWSR1, ZMIZ1, STAT2, SMAD5, RCOR1, FOXP1, ZEB2, CC2D1A, FOXA2, ARNT, AGO2, SNIP1, RELA, GATAD2B, FOXP2, SFPQ, CBX5, MCM2, ARID3A, BATF

Column: pcbi.1007800.s009.txt--CHEA3_ARCHS4; pcbi.1007800.s006.txt--CHEA3_ARCHS4; pcbi.1007800.s007.txt--CHEA3_ARCHS4; pcbi.1007800.s008.txt--CHEA3_ARCHS4
Genes (1607): ZNF613, ZNF383, ZNF609, ZNF300, OSR2, TIGD3, ATF2, ZNF23, FOXI2, DLX3, TP53, TBR1, GFI1B, ZNF581, TFEB, ZBTB20, MSC, ZNF322, ETV7, ZNF780B, TSC22D1, ZNF551, RELA, HES4, HEY1, IKZF3, RAX, ZNF548, ZNF724, ZNF394, HELT, HSFX2, MLXIPL, SALL4, TIGD1, ZNF362, ZNF395, ZNF649, TGIF2LY, ZNF256, ZSCAN20, ZNF585B, IRF5, FOXL1, ZNF557, MLXIP, HOXA3, PRDM10, CREB3L4, ZNF232, KLF10, EVX2, HOXB7, BATF3, KLF7, ZNF277, ZNF12, POU3F1, NPAS3, ATF6B, BCL11A, ZNF577, PURA, SALL1, ZNF771, ZNF678, ESRRA, ZNF260, ARNT, RORB, TBX18, ZBTB14, KLF12, ZNF783, ZNF138, HNF4A, CPEB1, ZNF511, FOXI1, ELF3, ZNF703, ZNF214, ZBTB46, PIN1, SPIC, FEZF1, ZNF14, TBXT, RHOXF2B, TPRX1, MYF5, GSC2, DBP, FOXD4, SOX5, TLX1, TET3, ZNF607, HNF1A, IKZF2, GRHL1, ZNF146, ARID3A, ZBTB5, MSX1, ZNF207, DLX6, ZNF273, ZEB1, FOXM1, NR2F2, GCM1, RARG, ZNF234, ZNF426, ZNF335, BHLHE41, E2F7, PAX8, SOX7, ZNF76, ARID5A, ZNF436, TFAP2C, ZNF554, OLIG2, DMTF1, CEBPZ, ZNF292, ZNF729, ZNF20, ZNF740, ZNF34, ZNF860, CDX1, ZNF655, CBX2, ZFHX4, TIGD6, ZNF384, ZNF93, TBX20, SRF, PURG, L3MBTL1, THRB, POU4F3, VAX2, ZNF629, ZNF461, HES5, MESP2, TGIF2LX, ZNF709, ETV4, ZNF750, SMAD3, ZNF462, HMBOX1, ZNF142, BSX, ZNF79, MBNL2, DRGX, TBX15, HMX1, FOXS1, VEZF1, ZNF503, SCX, E2F2, RAX2, AEBP2, SOX11, ZNF2, TSHZ1, SP3, ZNF433, GATAD2B, PRDM14, HINFP, HOXD11, CREB5, SRY, PLSCR1, FOXR1, MEF2A, ZSCAN10, ZSCAN21, ZNF222, LHX6, MYNN, ZNF154, ZNF727, ZNF385A, TBX4, MBD4, CDX4, ALX3, HMG20A, SCMH1, KDM2B, DMRTA2, ZNF225, SPEN, ZNF696, ARID2, ZNF133, ZFP14, ZNF691, SIX2, THAP4, ZNF28, ZNF624, ZNF251, ZBTB3, ZNF157, ZNF490, ZNF467, ZNF831, ZSCAN5C, ZNF665, ZNF282, ZNF804A, NCOA2, POU6F2, AKAP8, TCF7L2, ZNF37A, PRDM16, ZBTB12, LMX1A, ZNF830, SOHLH2, ZBTB8B, NOTO, ADNP2, FOXO3, ZSCAN1, SP2, ADNP, ZNF416, HMGN3, ZNF397, ZNF791, ZNF280B, ALX1, SIX3, MYPOP, ZNF169, ZIK1, ZFP37, ZBTB40, BARHL2, E2F6, HOXA9, FOXA1, REL, NR6A1, FLYWCH1, E2F5, ZNF648, SNAPC4, TCFL5, ZNF419, SOX4, ZNF517, ZBTB44, ZNF680, ATF7, AHDC1, FAM170A, NR3C1, NR2E3, ZNF641, SEBOX, ZNF69, STAT4, CENPA, OLIG3, GSC, PRDM8, MXI1, TWIST2, BCL6B, ZBTB1, ZNF284, ZNF420, MAFA, SP8, ZNF264, TFAP4, ZNF484, ZNF324, ZNF333, TMF1, ZGPAT, TERF2, ZNF718, ZNF782, ZNF576, MSGN1, DNTTIP1, ZC3H8, GRHL2, AEBP1, ZNF705B, HSF2, KLF4, PTF1A, ZNF692, ZNF878, HOXB13, ZNF728, KLF13, ZBTB49, GLI1, KAT7, ZNF521, POU5F1, ZNF883, TWIST1, HMGA1, ZNF526, ZFHX3, ZNF852, SOX9, ZNF7, SOX30, ZNF600, ZNF428, ZNF213, ANKZF1, OTX2, ESRRG, HNF4G, ZNF215, HOXC11, ZNF597, RARB, HIC2, PAX3, ZNF589, OVOL1, ZNF761, ASCL1, HOXA11, MSANTD4, ZNF500, NFIA, ZNF324B, ZNF660, EVX1, BARHL1, BNC2, ZNF880, EGR3, NR1H2, HOXB1, ZNF735, ZNF804B, ZNF532, ZNF846, ZNF444, ZNF614, ZNF682, ZNF879, ZNF540, ZNF547, ZNF582, ZNF132, ASH1L, L3MBTL4, ZNF445, E2F1, ZNF583, ZNF527, GLI3, NR4A2, ZNF697, HOXC10, HOXA5, IRX3, ZNF41, ONECUT1, JUND, ZNF239, IRX2, FEV, ZNF786, LCORL, ZNF391, ZNF329, ZNF32, ZFPM2, ZNF584, E2F4, ZNF345, ZNF799, PITX1, FOXK1, NFE2L3, PAX7, SOX6, ARHGAP35, ZNF441, PRDM12, ZNF280A, ZSCAN29, ZNF699, FOXO1, HOXA4, ZNF704, ZNF43, IRF2, MXD1, ZBTB24, HIVEP3, NEUROD2, NKRF, ZNF816, MYSM1, WT1, ZNF689, MTF1, IRX1, ZNF80, ZFPM1, ESR1, HOXA10, VSX2, AIRE, SREBF2, REPIN1, ZNF891, ZNF266, RFX8, MAZ, MNX1, IKZF5, HSFY1, HOXD4, NFE2L1, XPA, IRF3, ZNF639, ZNF202, WIZ, TBPL2, CHAMP1, HMGA2, GPBP1L1, YY2, TFDP3, SP5, FOXI3, ZNF136, PHF1, CREBL2, CXXC4, ZNF398, ZSCAN31, ZNF85, THAP2, ZNF408, HES1, ZBTB7C, CDC5L, SMAD1, HLF, CENPT, TEAD3, FOXO6, ZBTB18, ETV6, INSM2, CARF, ZKSCAN2, FLI1, NEUROG3, ZNF311, VDR, POGK, NHLH2, SOX15, ONECUT3, ZNF529, GMEB1, MEF2C, ZNF552, BATF, LIN54, TBX3, ZNF221, PBX2, ZSCAN18, PPARD, GLI2, ZNF90, ZNF304, ZNF580, HOXD10, MTF2, ZEB2, SAFB, ZNF165, ZNF763, ZFP92, ZNF354A, TFAP2E, CEBPA, ZNF507, ZNF33A, HSFY2, ZNF337, ZNF837, ZBED1, ZNF776, STAT6, ZNF559, ARID5B, PA2G4, ZNF497, ZNF705D, ZNF479, ETV1, SOX10, POU3F4, RXRA, ZNF556, ZNF669, PAX1, SCRT2, KMT2B, NFATC4, ZNF442, TBX10, MEOX1, NR1I2, KDM5B, FOS, KLF15, TP73, EGR1, EEA1, GATA3, ZMAT4, EBF2, MYBL1, ZFP42, ZNF808, RBCK1, CASZ1, IRX6, ASCL2, ZBED3, TCF15, ZKSCAN7, ZNF721, SETBP1, ESR2, HOXD13, THYN1, HDX, JAZF1, PROX1, E2F8, TEF, ZNF524, ZNF662, ZBED11, ZNF473, LCOR, ZNF470, HMG20B, ZNF512, ZSCAN30, ETV2, HOXA13, ZNF343, ATF4, NFATC2, HIVEP2, NME2, CSRNP2, ZNF33B, RBPJL, KLF17, ZNF845, ZNF296, ZBTB38, POU2F1, ZNF451, OTP, SMYD3, ZNF615, SCAND3, ZNF630, RUNX3, CAMTA2, ZNF438, JUN, PPARG, ZNF766, RFX6, HOXD9, MTERF2, ZNF491, FOXO4, ZNF319, DMRT2, RAG1, ZNF627, MAFG, HIF3A, HSF5, NHLH1, FOXR2, NR1D2, ARNT2, NPAS4, ZNF546, ZNF124, BATF2, PRRX2, ZNF652, ZHX2, ZUP1, PRDM5, GCM2, MSANTD1, ZNF302, MYOG, STAT2, SKIL, ZNF778, ZNF217, ZSCAN12, ZNF211, NFXL1, ZNF594, ZNF365, ZNF429, RFX3, NPAS2, TCF7L1, PHOX2A, BHLHE40, ZNF773, EN2, ZNF91, BNC1, MEF2B, KLF1, PLAG1, ZNF19, TBP, POU6F1, ZNF567, TIGD2, MYOD1, HOXD8, ZNF561, ZNF793, ZBTB9, ZNF714, HSF4, SOX8, ZBTB48, CAMTA1, MBD1, BHLHA15, ZNF610, EBF3, REXO4, SOX21, RHOXF1, ISX, MEIS1, ZNF565, SOX13, PLAGL2, ZNF850, ZNF81, PAX9, FOXF1, GFI1, RORC, AKNA, DACH1, ZNF75A, ZNF618, ZNF318, GBX1, PURB, ZNF749, CENPS, ZNF518A, GRHL3, ZNF189, FOXN4, ZFP57, TCF23, ZNF367, CGGBP1, UBP1, ZNF587, DR1, FOXD4L6, SOHLH1, POU4F2, ZBTB34, CEBPE, RLF, THAP3, XBP1, NR4A1, IKZF1, ZKSCAN4, RXRG, AHCTF1, ZNF18, UNCX, PRDM2, ZNF732, ZNF564, ZNF765, ZNF16, ZNF706, SKOR2, MESP1, HEY2, MYCN, GATA6, SLC2A4RG, ZKSCAN3, ZNF250, ZNF572, ZFP90, ZXDA, ZSCAN26, ZNF226, NRF1, DMRTC2, ZXDB, E4F1, ETV3L, ZNF418, USF2, OLIG1, TTF1, ZNF530, HOMEZ, TGIF1, TIGD4, MYB, CEBPG, EMX1, SHOX, ELF4, ZIM3, ZNF701, REST, FOSL1, IRF4, SIX6, LHX4, MITF, ST18, ZNF57, ZNF10, ZNF681, LHX1, GZF1, ZNF24, FOXD2, ZNF853, ZFY, ZNF431, ZNF514, FOXB1, TEAD4, TCF20, CUX2, BAZ2A, ZNF705G, ZNF644, THAP12, GATA1, HAND1, JRK, ZNF592, ZNF432, EOMES, DLX1, POU2F2, ZNF75D, TSHZ3, SP140, PBX1, TRPS1, PLAGL1, ZFP30, ZNF800, GTF2IRD2B, ZBTB10, HOXD3, POU1F1, SREBF1, CSRNP3, ZSCAN4, ZNF599, FOXD1, ETS1, GLI4, ELF5, ZNF415, ZNF326, ERF, ZNF417, SNAI2, GTF3A, NFIB, PRDM13, ZNF358, BHLHA9, ZNF621, HOXB8, HSF1, ZNF512B, MEOX2, NACC2, HOXB5, ZNF26, IRF6, USF1, ZNF346, ZNF235, SP7, SOX18, NFAT5, ZNF625, GABPA, SATB2, HOXB3, TEAD2, ZNF747, MAX, ZBED6, NFIX, BHLHE23, NR1I3, DMRTA1, TEAD1, SATB1, FOXD4L5, DUXA, ZNF672, ZNF385C, HOXC9, GLMP, ZNF835, ZNF181, HSFX1, FOXJ2, SPZ1, ZNF585A, ZNF180, NR0B1, FOXD4L1, LEF1, ISL2, PHF21A, ZNF205, EBF4, TBX2, ZNF70, NEUROD1, ZNF492, CCDC17, ZNF443, ZNF578, MGA, DBX2, ZNF195, ZBTB6, MAFF, MYT1, ZNF253, SPIB, ZFAT, TAL1, TFDP2, ZNF596, RUNX2, ZNF737, ZNF404, GATA4, MTERF3, ZNF229, DBX1, PRDM9, ZNF425, RFX7, ZNF562, ZNF446, GTF2IRD2, TCF24, L3MBTL3, ZNF787, ZNF316, ZNF496, FOXN2, ZNF595, FOXN1, ZSCAN5B, YBX2, IRF7, ATOH8, ZNF608, TERB1, KLF11, ZNF616, MXD3, TLX2, ZNF626, ZSCAN16, KLF3, ASCL5, MXD4, SALL2, NR1H3, FOXP2, ZBED4, ZNF670, NR2C1, ZNF8, FOXA3, STAT5A, ZNF423, CSRNP1, ZNF480, IRX5, PEG3, ZNF768, ATMIN, MECOM, TFAP2A, FEZF2, ZNF770, ZZZ3, ZNF354B, HIF1A, ZNF587B, MECP2, ZNF287, ZNF605, ZBTB41, ZNF283, JRKL, PRMT3, HOXD12, SIX5, ZNF544, ZBTB21, ZNF71, HES6, ZNF121, ZNF525, ZNF254, CTCFL, ALX4, CHCHD3, ZNF141, ZNF543, ZIC2, POU2AF1, BPTF, TFCP2, NFKB2, ARGFX, DZIP1, MYC, ZNF331, ZNF396, STAT1, TBX5, ZNF236, PCGF6, EMX2, RORA, BACH2, FOXJ1, ZKSCAN8, MTERF4, NR1D1, TCF3, CDX2, LIN28B, NEUROG1, EBF1, THAP8, ZBTB25, ZNF488, HHEX, TFCP2L1, NR2F6, HIC1, ZBTB17, TLX3, ZNF281, OVOL2, ZNF248, DPF3, E2F3, HOXB6, ZNF74, HES2, ZNF711, FOXP4, ARX, SMAD5, NFKB1, TBX6, CPXCR1, ZNF48, ESX1, GPBP1, ZNF570, ETS2, HOXC8, GLIS3, TERF1, ZBED5, FOXD4L3, ATF3, ATOH1, SMAD4, ZFHX2, ZNF100, TCF4, ERG, PBX3, SAFB2, HOXC5, ZNF688, ZNF385B, THAP1, HOXA6, ZNF454, ASCL3, MKX, HBP1, KDM2A, SNAI3, NOBOX, THAP5, PREB, TBX21, BARX1, LYL1, ATF5, CREB3L2, THAP6, ZNF493, ZNF233, YBX1, MYT1L, ZNF865, NEUROD4, PKNOX2, ZNF98, KLF9, ZNF674, VENTX, ASCL4, POU5F1B, MLX, SP100, ZFP69, ZIC1, ZNF25, FOXH1, TET2, POU3F2, ZSCAN2, MEIS2, ZNF263, EPAS1, FOSL2, ZNF717, NR5A2, ZNF407, ZNF875, DPRX, NCOA1, MYBL2, ZNF22, ZFP41, KCNIP3, ZNF84, KLF5, ZNF775, CC2D1A, SCRT1, BARX2, ZNF177, RARA, MNT, AHR, ZNF134, ZNF510, DACH2, KLF8, PBX4, PRDM15, SIX1, ZFP82, YBX3, SCML4, ISL1, ELF1, ZNF746, RHOXF2, PAX5, DMRT3, ZFP62, NFYA, NCOA3, ZNF410, CBLL2, HOXB4, ZNF107, FOXP3, ZNF114, TP63, ELK3, CIC, ZNF730, VAX1, PAX6, ZNF518B, PGR, MAFB, TIGD5, HNF1B, NFYB, GSX2, AHRR, PDX1, ZNF212, HES7, ZNF487, DDIT3, ZNF658, SP9, NANOG, ZBTB8A, HOXC13, LBX1, IRX4, CXXC5, FOXC1, KCMF1, ZNF823, ZBTB43, ZNF45, THAP7, LHX9, ZNF777, SNAI1, HAND2, POU2F3, TFEC, ZNF841, FOSB, ZFP1, CXXC1, ZNF708, RELB, NFE2, ZNF160, DMBX1, LEUTX, ZNF563, TCF7, CREM, RFX5, EN1, ZNF101, TBX19, BMAL2, LHX8, NAIF1, TFAP2D, PKNOX1, FOXF2, TRERF1, PITX3, SPI1, ZNF646, RXRB, ZNF716, ZNF813, SP6, JUNB, PHOX2B, LHX2, ZNF519, ZBTB47, TSHZ2, ZNF439, ZNF784, LHX5, ZNF574, CREB3, ZNF174, ZNF687, MYRFL, ZNF792, ZBTB33, ZNF175, ZXDC, ZNF224, ETV3, KIN, ZNF534, ZNF227, ZMAT1, RFX4, ZNF280C, MBD6, ZNF385D, ELF2, HOXC12, ZIM2, ZNF99, TIGD7, OVOL3, ZNF341, ZNF571, ZNF586, HES3, ZNF707, STAT3, SOX3, NRL, ZSCAN9, ZFP3, ZNF843, ESRRB, EGR2, ZNF223, LHX3, FOXA2, ZNF347, ZSCAN25, SOX1, VSX1, ZNF568, ZNF112, ZBTB7B, GSX1, ZNF506, CRX, ZNF667, HLX, DLX4, NR1H4, BMAL1, ZIC4, TBX22, SOX17, INSM1, HOXA1, THAP9, RBSN, SRCAP, HOXA2, HOXA7, GATA5, NPAS1, KLF2, MYRF, TBPL1, MAFK, JDP2, NR2C2, ZNF705A, ZNF140, CTCF, FBXL19, ZNF683, MEF2D, PROP1, ZNF3, LMX1B, ZNF285, FOXL2, NEUROG2, DLX5, ZNF44, ZHX1, ZNF200, ZNF469, ZBTB26, BCL6, SP110, FIGLA, BAZ2B, ZNF117, SKOR1, GMEB2, ZNF317, DMRTB1, ZNF671, CEBPD, FOXG1, GLIS2, ZNF736, ZNF536, OTX1, NFATC3, HMX2, ZNF182, ZNF654, BACH1, ZNF774, NR3C2, ZNF560, TBX1, FOXE1, ZNF486, ZNF485, ZNF695, ZNF66, FOXC2, TOPORS, LIN28A, BHLHE22, ZNF320, CREBZF, SON, PCGF2, MBD2, ZSCAN32, ZKSCAN1, ZNF675, SP140L, ZNF83, ATF1, ZNF628, ZNF267, ZNF549, GBX2, DNMT1, ZNF805, FERD3L, ZGLP1, ZNF184, THAP11, ZBTB42, PRRX1, DRAP1, ZNF516, NFX1, NFE2L2, SKI, ZNF502, THRA, ZSCAN23, EGR4, ZNF575, ZFX, ZNF653, RBPJ, ZNF501, HOXB9, ZNF197, ZNF558, ZBTB11, ZFP91, ZNF268, POU3F3, CREB1, TGIF2, ZNF623, ZNF483, HMX3, SIM1, TCF21, CUX1, MAF, ATF6, ZNF468, KLF16, MIXL1, HESX1, RBAK, USF3, ZNF827, ONECUT2, GTF2B, POU4F1, ZFP69B, ZFP28, ZBTB2, ZBTB16, GLIS1, GATA2, FOXP1, FOXQ1, SOX12, ZNF155, SGSM2, POU5F2, ZSCAN22, SHOX2, ZNF460, ZSCAN5A, HOXC6, TFAP2B, DOT1L, TRAFD1, ZIC3, ZNF700, PHF20, KLF14, ZNF366, NANOGP8, DLX2, ZNF528, BRF2, NFIC, ZNF814, GTF2IRD1, SMAD9, ZNF764, NFIL3, FOXD3, MYF6, FOXJ3, NR4A3, ZNF844, RFX1, ZNF620, ZFP2, ZNF350, ZNF668, ZNF143, BCL11B, FOXN3, THAP10, SETDB2, FOXB2, ZNF275, ZIC5, ZNF550, ZNF713, RFX2, ZNF619, PATZ1, TCF12, ZNF676, PPARA, CREB3L3, ZNF573, ZNF430, ZKSCAN5, LBX2, ZNF135, SNAPC5, ZNF541, ZFP64, NFYC, MYCL, ZNF677, ZBED2, TET1, DPF1, HOXC4, PROX2, STAT5B, HIVEP1, FIZ1, ZNF684, ZNF579, KLF6, IRF9, GTF2I, CEBPB, ZNF710, TFDP1, ETV5, ZNF471, SIX4, NANOGNB, ZBTB35, FOXD4L4, ZBTB45, MBD3, SALL3, ZNF280D, IRF8, PRDM4, ZNF382, AR, ZNF92, ATOH7, ZNF790, ZNF354C, PAX4, FOXK2, TAL2, NR2E1, ZNF17, NEUROD6, HOXB2, SOX14, ZNF726, ZNF219, ZNF785, ZNF334, ZNF148, ZNF77, ZNF276, PRDM6, ZNF414, CREB3L1, ZNF780A, ZNF286A, SP1, ZNF569, MZF1, DUX4, ZHX3, DEAF1, ZNF274, ZBTB39, ELK4, ZNF440, AKAP8L, ZNF566, RREB1, BBX, SPDEF, ZBTB37, ZNF821, FOXE3, DMRT1, ZNF598, GATAD2A, CENPB, ZNF789, ELK1, KMT2A, ZBTB32, SP4, RUNX1, PRR12, ZNF772, ZNF30, NR5A1, CLOCK, ZNF611, PRDM1, MTERF1, ZNF829, LTF, MSANTD3, OSR1, HEYL, ZNF208, ZNF555, ZNF606, ZNF449, ZNF230, ZBTB4, ZNF257, ARID3C, ZNF664, IKZF4, IRF1, SETDB1, MEIS3, MSX2, TFE3, ZNF474, SOX2, ARID3B, SNAPC2, HOXD1, ZNF679, ZBTB22, ANHX, NFATC1, YY1, ZNF836, PITX2, PAX2, EHF, ZBTB7A, SIM2, ZNF35, NR2F1, ZNF513, GLYR1

Column: pcbi.1007800.s009.txt--CHEA3_ENCODE; pcbi.1007800.s006.txt--CHEA3_ENCODE; pcbi.1007800.s007.txt--CHEA3_ENCODE; pcbi.1007800.s008.txt--CHEA3_ENCODE
Genes (118): SPI1, ZZZ3, ELK1, FOXA1, GTF2B, SREBF2, MYC, SP2, TCF12, USF1, TFAP2C, CTCF, TAL1, MAFF, BACH1, E2F1, NANOG, TCF3, NR2C2, BATF, HNF4A, MBD4, HSF1, NFATC1, ZBTB33, ARID3A, ZBTB7A, ELK4, NR2F2, MEF2C, MAFK, STAT5A, USF2, TEAD4, CEBPZ, E2F4, MXI1, FOSL1, MEF2A, TFAP2A, SIX5, ZNF217, MYB, E2F6, ATF3, ESR1, ETS1, THAP1, STAT2, IRF1, ZEB1, IRF4, ELF1, MAX, POU2F2, GATA1, JUND, HNF4G, NFYA, ZNF274, FLI1, FOXM1, CTCFL, IKZF1, SP1, CEBPB, STAT1, SETDB1, SP4, TBP, ZKSCAN1, FOXA2, BCL11A, ZNF143, ZNF263, ATF2, RFX5, HMGN3, PRDM1, NR3C1, CREB1, MYOD1, EBF1, NRF1, REST, JUN, FOSL2, FOXP2, GATA3, SREBF1, PAX5, ZNF384, SRF, EGR1, NFYB, ESRRA, NFE2, NFIC, CBX2, KDM5B, GATA2, RXRA, RELA, CUX1, BHLHE40, CEBPD, ATF1, MYBL2, FOS, TCF7L2, GABPA, MYOG, RUNX3, YY1, MAZ, STAT3, PBX3, IRF3
